Paper: PMC11602718 (part 2 of 4)
Source: Rummagene, which extracts columns of genes from supplementary tables. Genes are given as human symbols even where the study used another organism, and not in the table's order.

Column: 41564_2024_1838_MOESM2_ESM.xlsx-2-Unnamed_6
Genes (2379): OSTC, MBD5, DBI, MRPL15, ATRAID, RDH14, TRIO, UTRN, CNOT3, CWC15, ZBED8L, GDAP2, RYBP, DARS1, MRPS33, AOPEP, FNBP1L, GNPTG, OPN3, KTN1, PSMB4, TRAPPC2B, MBNL1, AK6, RPS11, SLC4A8, FTO, NUDCD2, KYNU, PHAX, PPP1R8, HNRNPA1, KLLN, NME3, HSF5, GLCCI1, YPEL5, THYN1, ZNF460, ZNF428, EIF2S3, SMPD3, NSD3, ADAP2, BPI, XPNPEP1, ITFG1, RPLP1, PDHB, H2BC5, BLTP1, GNAZ, GPBP1, TRIM38, H2AC21, ORC3, MAPK6, CHD2, HNRNPUL1, BTBD6, SYNE1, ZNF480, FBXL20, SAMD9, ACTR6, RPL37A, FBXO31, TRAFD1, CLTC, NDUFB3, CNOT1, CENPN, ZNF273, ZNF493, JRKL, UTP3, SYF2, NDUFA6, PPIB, MRPL27, RIPK1, FBXL14, SGO2, NCOA2, NMRK1, IPO5, ACADM, CNOT4, SMCHD1, RPL27A, CUTC, EIF1AX, NAP1L3, IL10RB, MAFB, RPL23, TTLL5, BNIP1, PPP1R18, ZNF808, IQCE, CDC26, TLE3, KMT2C, MRPL50, ATP6V1D, CCNB1IP1, PSMA4, ZNF10, RARS1, MLLT10, THAP3, GRHL1, ZNF649, OTUD6B, UBXN7, PHF2, ZMIZ1, CERK, GUCY1A1, NGDN, EPRS1, ZNF571, TNKS, LCAT, ASF1A, ATP5MG, MYO15B, ANKFY1, TMSB4X, ZNF703, SREK1, IL33R, UQCRC2, MANBA, RPS20, COPS9, RBM48, UBIAD1, TARBP2, ZFP37, SRBD1, SNU13, ZNF765, PAPSS1, PDCD5, DDX39A, ZNF384, DNAJC15, MRPL45, RANBP6, NRGN, SMC2, NR3C1, RHOA, C12orf57, ZFP3, UQCRH, RPL11, ZC3H15, UFSP2, ZNF615, MRPS6, LUC7L2, ZSWIM8, TSN, FANCA, TMEM259, CLASP1, CHSY1, FAU, ZNF14, RNF139, CHML, ZUP1, PSMC6, CTTN, PYURF, SNX13, RPL31, ANKRD11, GORAB, ATXN7, RPL37, ANKRD12, BRK1, MICB, SMARCA2, SUCLG1, NIPSNAP2, TMEM138, HERC2, LAMTOR5, DPP7, SELP, EIF3M, MRPL2, SDK1, NIFK, PSMC3IP, TBX19, PDE8A, LGALS9B, FRMD3, SEC61A2, ARMCX4, GMFG, MYNN, COQ5, CHN2, AFF1, H2AZ1, AGFG1, DPEP3, MYL12B, FBXO22, TUBGCP3, GPR18, ZEB2, POLR1F, ATP6V1G1, ATAD5, SNRPE, DYNLT2, EIF2D, C1orf115, BAG2, NDUFAF4, TOB1, IGHMBP2, ARIH1, CASP6, TMA16, H3C13, CCNK, PSMG1, SLIRP, STK3, LSM8, ATP2B1, CA13, FAM114A2, CTDSPL, SURF1, PSMB7, H2AC11, RPL38, CREB1, ZNF235, ABRACL, ELMO2, GON4L, ZNF675, CHI3L2, VAMP8, UQCR10, MGAT4A, SPOCK2, NBPF14, MOAP1, HMGB1, CLCN3, TRERF1, SAYSD1, ARID1A, NIPBL, SIKE1, MAFF, GPR52, GNB4, C1QBP, ANKRD44, TCF20, CEACAM8, MAPK1IP1L, AIMP1, DCTPP1, MPHOSPH10, CSF1R, ZNF737, GRK3, TAOK1, CREBRF, HCCS, MS4A6A, TDRD9, ZNF197, TSC2, METTL14, PRSS33, MRPL36, CCT6A, SYS1, PALS1, LGALSL, NCAPG, SUB1, SUMO2, TAS2R30, CIAPIN1, TLE5, MGLL, ATP6V0E2, DDIT4, GALNT1, ABTB2, BNIP3, SLC25A14, LSM3, ZNF32, APH1A, S100A12, LMBR1, RUFY4, NDUFA2, ZNF224, LCOR, DCUN1D3, ZNF776, SAMSN1, EIF3E, COPB1, RNF141, C1GALT1C1, DCAF13, ELMO1, KCTD20, STAM, ABAT, TVP23B, BTF3, NDUFS3, SF3B6, BORCS7, CDK2AP1, RPSA, FDX1, TLE4, ATG5, RPL29, TMEM59, CEP170, HINT1, ZNF292, EPM2A, KIAA1586, ZNF302, CD27, CKAP2, COMMD6, UBE2V1, PACSIN2, ZNF230, BDH1, EIF3G, NDUFB11, TYW2, ATR, AIF1, AGO3, RYR1, CACNA1A, RPS27, SRSF8, NOB1, RBMX, ERLEC1, IFT74, GLRX, HBS1L, MRM3, TWF1, SEC24B, ZNF37A, RPRD1B, SBF2, ZNF443, NDFIP1, RPS23, TAF9B, FXR1, CWF19L2, POLR2A, FBXO28, RPL18A, ZFAND1, EEF1A1, NAA15, POU2F1, CHFR, STON1, PCMT1, FBXO5, ZNF624, GRIPAP1, RPL34, ARHGAP21, PPIL4, PROSER2, TCEAL8, MSANTD4, THAP1, PPP3CA, RCN2, ACOX3, JPT2, SOD1, IQGAP1, GPR21, MEAK7, SRPRB, C18orf21, HMGB2, RGCC, ZNF12, BOD1, MTERF3, DPY19L1, RPL19, PTGS1, HNRNPC, ATP6V0E1, FNDC3B, ZFP62, XRCC4, PCNP, ATF7IP, ZBTB20, MSS51, RPS7, RPS24, OCIAD2, TMOD3, OGFRL1, C11orf58, ZNF473, MIER3, RPL15, CCNI2, LSM5, UBE4B, H4C16, GLRX3, ANKRD54, NDUFAF8, POLG, PDK3, ANAPC16, ZNF791, RAPGEF2, PRMT1, NIBAN1, TRAPPC6A, ZNF823, ATF2, PEAR1, CDK19, TATDN1, SNRPB2, EIF4A2, FANCF, CCDC137, SNRPD1, NAXE, ANO5, ASXL2, STX6, CDH26, ZNF426, ZKSCAN4, MTRES1, PRKAR1A, MANF, IFI16, SLAIN1, CALCOCO1, CD69, SAR1B, RPS2, SLC35E3, PDIK1L, P2RY1, KAT6A, TIMM17A, GTF3C3, EIF4G3, CYP2D7, FASTKD4, DDX60L, RPS12, SAP130, TBL1XR1, AQP3, ARAP1, GBF1, SDHAF1, RPL7, DPYD, BAIAP2, MINPP1, DMAC1, CLEC2B, BIRC3, RPS19, METTL18, HERC3, EMC4, PDE2A, MYO18B, TUBB1, TNFSF4, RPL13, STEEP1, PIKFYVE, RPL22L1, DICER1, SLC25A5, MT-CO1, PRELID3B, RPLP2, BCLAF3, HNRNPUL2, STT3B, SF3A1, ZNF569, CACNG8, CARNMT1, AZI2, ZNF350, PIK3IP1, GP6, NEDD9, CFAP97, TRIM33, RPS13, PLD1, PRKAR2B, NCOR1, WDR62, SELENOW, CCDC18, RPL4, SIPA1L1, GOLGA1, SLC25A13, CSE1L, MRPS28, MED12L, SYNGR2, STON2, KRR1, ANXA5, DNAH10, ITM2A, DRC4, MYO7A, LRRC57, ZNF678, PCYOX1L, ZHX2, HSPH1, SP110, AMIGO2, GPATCH11, CDK5RAP3, HIKESHI, CMTM2, GPCPD1, SLAIN2, MSN, HMGN3, LRRK2, SDF2L1, NME1, KY, GFI1B, BCCIP, PDE9A, RPAP2, CDR2, PHF12, TRIP11, ZNF721, SH3BGRL2, GIMAP5, BTF3L4, ANAPC13, OTUD4, ANO6, LRRFIP1, CTIF, OXLD1, CYREN, CAMK1D, PBX2, KBTBD6, NDUFA8, RBBP8, ULK4, SDF2, ASAP1, VCL, VPS13B, USP9X, PPP2R2A, ZNF432, ZNF850, SERP1, HAT1, PIP4K2C, ATP5PD, PLRG1, APAF1, RPL6, ZC3H13, WDR37, C4orf46, CAMLG, CHCHD2, COP1, ABHD10, HDGFL2, IMPA1, NLE1, RPL26, LTAP1, SLC35F5, ZNF780A, PSMC3, RPS3A, OXR1, SPATA6, ZNF558, TMEM123, RPL35, ERC1, SCCPDH, ARL6, YEATS4, TAF13, MYO15A, INPP1, ZNF880, ZNF268, ZNF570, PGBD4, PTRHD1, NIN, PDCD6, XTBD1, CHD7, H1-3, UBE2D2, NXT1, EIF3H, NDUFB2, ZNF439, ESF1, MT-ND3, CAMTA1, CEP20, LRRC27, TRIAP1, SCAF8, MYL9, UQCC2, RASSF7, EP400, GK, RLIG1, HGSNAT, FIGNL1, NAA16, GTPBP8, PACS1, LARP4B, ENY2, TAOK3, GTF3A, PDCD10, NMD3, MIX23, ARB2A, KIF1C, CLCN5, ITGB5, FBXL4, PAPSS2, ANKRD13A, RALY, RPS19BP1, ZNF232, ZNF141, RPS6KA5, CSKMT, TMCC1, MTHFD2, MAML3, TRAPPC2L, MT-CYB, CNIH1, LIN9, PPA1, RAB31, GINM1, CALM2, HELZ, NUCB2, LMNA, MRPL3, IL3RA, KLHL7, MRPL13, MRPS16, PSMC2, POLR1E, FNIP2, IMMP2L, RPL22, SP1, RHOH, RPL14, STRN, GGACT, CEP57, MPL, WDR89, DNPH1, LGALS8, HIGD1A, RPL10A, BABAM2, DNAJB9, SETMAR, TGIF1, UBXN8, NSMCE3, EIF3I, CDC37L1, BZW1, ZNF107, UQCRB, CDC40, ATP10D, FAM120B, HENMT1, CNOT7, TRPV3, PSMD14, ARHGEF28, SGK3, MOK, ARHGAP5, DCPH1, SLC60A2, DCTN4, FKBP4, HIRA, DIP2B, KRABD5, NOP53, RPL36AL, ELOVL7, PGAP3, SS18L2, ALPK1, FRYL, COX6C, KANSL2, NOC3L, MRPL20, HSD17B10, NDUFB5, COPS8, ZNF383, VRK1, SMYD2, ZNF175, YLPM1, ZNF524, TRMT1, REXO2, LRRCC1, RPS6, PDGFA, SFT2D2, COMMD8, CDIN1, CDK13, APRT, BRD7, EIF5, NHERF1, ATAD1, CLK1, ZNF506, MZT1, PCED1A, CHD4, RPS29, COA3, MSH2, POLR2F, POLR3F, MRPL48, SMPD2, C1D, RBIS, MRPL43, COPA, SRPK2, RNF113A, PARP4, RPS4Y1, RNF217, ZMAT3, ZRANB2, CISD1, TTC27, CDC73, ZNF91, ITSN1, CRBN, ZNF711, KDM4C, CENPU, WDR43, PRKCE, ZNF44, PRRC2C, CD164, RHOBTB1, CD48, PRR13, ANKRD31, CCDC152, AFF4, ZBED5, SPG11, USP25, MCEE, PRDX4, SPRED2, TACC1, GADD45GIP1, QTMAN, KLHL5, MEA1, ZNF563, MEF2C, NR2C2, PCYT1B, MRPS14, TRMT112, ANKRD17, POLR2K, UVRAG, RCOR3, SLC75A1, FRG1, MRPS18C, CCDC126, TRIM21, RPL21, ESCO1, XKR6, IRF2, RPP38, SRP72, BLOC1S2, GNE, CAPZA2, TNFAIP8, RPA2, ZMAT2, BRD3, RNF185, PDS5B, NUB1, PIK3R6, GTF2H5, RPL10, HMGN4, DIAPH2, COX7A2, ANKRD26, NUDCD1, PLEK, REX1BD, RAMAC, SET, NUMB, SP2, DAB2, CHMP5, AKAP13, COX5A, MRPL18, TPMT, SIN3A, HNRNPU, GPATCH8, ATP5F1C, SLC39A8, COX7B, CUTA, KLHL15, REV3L, RPL36, DGKG, TTC33, THAP9, DMTF1, PPP1R2, ATF1, BCAS2, XPA, GPR155, MYL6, DALRD3, EIF3F, MZT2B, MRPL40, DENR, C8orf33, TRAPPC4, NKAP, RBM12B, RBM15B, STAT2, RAB5C, KRABD2, ASAP2, DRG1, RPL41, RBP7, SPAG7, DGKK, PSIP1, MCEMP1, GPR183, SNAPC5, RPL18, WDR49, KARS1, MYO9B, ABCE1, SUMO4, TTC7B, YWHAB, HOXB3, OGFOD2, TRMT44, FKBP15, GLO1, CKB, DGUOK, TRMT10C, STARD3NL, ICA1, JAKMIP3, ABLIM3, S100A9, WDR27, ZNF253, THAP7, LPP, RHOQ, MRPS18A, CLU, SF3B2, UBL5, SRP14, LRPPRC, ZNF639, DNM1, ZNF525, TNRC6B, NCBP2, RRS1, RBAK, TXNDC17, EPPK1, ERP29, RPF2, DUSP12, MTX2, C1orf122, SLC71A1, TOMM22, ETFA, FAM219B, TIGD2, CTNS, STK36, GAS2L1, BDH2, NXT2, PFDN4, RALA, GFM2, TXLNB, TXNL4B, FSAF1, ANKZF1, TMEM126A, ZNHIT3, UQCC6, C3orf18, TOMM7, EIF2S1, CTSH, MAGEH1, RACK1, TMEM70, IFNGR1, DAP3, MTPN, CNBP, MRPS23, ZCRB1, COPS2, FAM174C, MFSD6L, SSR3, GSK3B, RPL8, OBI1, RETREG1, OR52K2, MPG, SMIM26, LYRM2, WTAP, ZNG1F, CD52, RALGAPB, MRPL34, ARSD, CDKN2AIP, ABRAXAS1, ZNF485, SMAD4, ITPR1, UMPS, RSPH3, DPY30, B2M, C1GALT1, HSPE1, ARSB, SUPT7L, DSEL, SLC24A3, DNAJC21, ZNF227, SUSD3, SH3KBP1, ZNF614, TOP1MT, TMED9, NHP2, KDM1B, RPS14, COX7A2L, UBAP2L, ZFAND2B, GEMIN4, RPH3A, RPUSD2, MRPS22, ZNF845, COX10, ODR4, TPT1, RPL35A, POMP, UBR4, TMEM60, QSER1, BAZ2A, MYL12A, PIGH, BLOC1S4, VPS51, GNL2, WDR76, SLFN12, HAUS3, GFER, RLF, PPIF, TRIM23, TMEM230, NIP7, CD3G, ARF3, BCL2L11, SLC15A2, RNF38, GOLGA4, RBM12, ALKBH7, LIMA1, COX7C, CCDC85B, ZFHX3, SCAF4, KIF20B, PPIG, TYW3, DCUN1D4, HDDC3, MICU2, SIVA1, ZNF836, ARCN1, PIN1, TSR3, EFCAB11, FBXL13, ARHGAP26, PRPF38B, BBS9, SESTD1, PIK3AP1, AVL9, H2AC20, TMCO1, ZNF879, NDUFB7, AHCTF1, MT-ND2, DACH1, KMT2E, TTC32, INPP5B, UBXN4, NUBP2, PLXNB1, AP5M1, RAC1, NDUFB9, CCNG1, RABEP1, CENPE, EIF2A, ZNF185, THAP12, SNRPG, ZNF207, DISC1, RTN1, MYCBP2, BMI1, PFDN5, RAPGEF1, GIN1, H4C6, FABP5, RPS8, HLTF, NAA38, TP53BP1, SCAF1, SETD2, CSNK2B, IL1R1, ITPR2, BEX4, HDAC10, P2RY8, CSTA, CPQ, ZNF529, UFC1, UFM1, SHPRH, ZNF484, ZNF136, RAPH1, ARHGEF18, ANXA1, CCDC71, FAM177A1, CLPP, TP53RK, ZNF189, ARID2, HYLS1, P2RY11, EIF4E3, PRKACB, EP300, SEL1L, USP24, SF3B4, INTS6, PRPS1, SLC30A6, PPP1R35, ATP7A, XPC, ZNF555, TMED4, SRRM2, ZNF441, ATP5MC1, TBC1D22A, OXSM, VTA1, NOL7, ZNF181, ATP5PO, CRTAM, NPM1, CSK, PTMA, NCOA3, EIF4B, CD5, CRISP3, MRPL24, HGS, RPL26L1, NDUFS4, TXNDC16, PAN3, RNF25, CMIP, KIR2DS4, UBR3, TRIM28, SLC30A1, NAT1, PRDX3, SSB, SERPINI1, UTP18, C11orf71, EPAS1, PHB2, CCDC59, MMD, POLRMT, RPS17, RPS5, GAK, PEX13, RPL5, GCOM1, TRUB1, MAP2K5, ZNG1C, ZFP1, COPS6, CSMD2, NFYB, ZNFX1, CDS2, PPP4R2, FBL, SCYL2, PFDN6, EMC6, EEF1B2, GMNN, LSR, HDAC5, DNAJA1, DNAJC19, REL, PAIP1, ZNF79, SSPN, UGP2, CAMP, TMEM128, ZNF581, SBDS, AGO1, USP1, MYC, HADHA, CWC22, SFT2D3, NF1, PNRC2, EXOC3, RUNX1, ATP5MC3, LYSET, PDE3A, TSSC4, MAGOH, IFITM1, CIAO2B, PIK3C2A, PAK2, MLH3, AKR1B1, NAP1L1, TADA1, MCTS1, TREML1, SNAP23, TIMCC, CLIC1, ABT1, SEPTIN1, ZNF138, FNDC3A, MRPS7, ALOX12, PSMA7, RPS27A, ATXN1, ZNF17, ETV6, PDRG1, NOP58, CYC1, RPA3, SLC35A1, ZNF517, ALG2, TRAPPC10, ITGB3BP, LTF, SMIM20, KIR3DL2, PIBF1, GSPT2, ZNF30, FDPS, EI24, CENPQ, IKZF2, MRPL14, CDC5L, MTURN, BRD10, STAU2, KCND1, STAM2, SCLT1, TBCB, HNRNPD, RIOK2, POU5F2, CEBPZ, PSMB1, GEMIN6, IGSF8, EXPH5, COX4I1, RBM3, RPF1, RSL1D1, TCEAL4, SECISBP2, HMGA1, RPL17, VPS39, MED13, NPM3, RPS25, RNF2, PLCB3, EXOSC3, DIAPH1, ZNF654, FAAP100, ZNF28, ZNF92, RBPJ, ANKRD13C, ACTN4, THUMPD1, HAUS1, SMC3, TENT4B, SCN1B, SLU7, ATP5MK, NARS1, DMXL2, GZMA, EIF3K, ZSCAN12, CLNS1A, NCOR2, XRCC5, REEP5, MRPL51, GNPDA2, VPS13D, BCOR, LYST, ITGB3, PPCS, CTSG, CDK4, RUNX2, GTF2B, ZNF527, SRP9, OR52K1, LDHA, ADH5, ZNF680, WWP2, UBA1, GPD2, RPL24, DHX15, EIF4EBP2, F13A1, VPS25, ACTR10, SLC2A14, CDK5R1, RIDA, RPS3, USP34, SNX27, MYLK, FAR2, POLR2H, SLX4IP, EID2, DUSP6, TMSB10, MRFAP1L1, C6orf120, RBPMS2, RABGAP1, POT1, TFB2M, RNF6, ZC3H8, NDUFS5, RAB14, CARD16, TBCA, ENOPH1, ZNF568, CCT3, BATF, MIA3, H4C9, DENND6B, ZNF862, SRGAP2, WASHC2C, STMN3, APOL2, C1orf52, ACTR5, NBPF10, MED7, DENND1A, H4C8, ARL6IP5, ZNF652, KAT2A, TCF7L2, EVI2A, CPNE2, QARS1, GOLGA2, SEC24D, DDIT3, TENT2, HS3ST3B1, TSSK6, BRAP, TBC1D30, DPH3, RANBP1, GLB1, ARL2BP, ANP32E, ZNF267, ZNF256, ICOS, NCBP2AS2, C19orf53, WDFY2, PPP1R14B, ALKBH1, ZNF611, ZNF888, NT5C2, ZDBF2, CSTF2T, PSMB5, CASP8AP2, ZNF354C, FKBP3, ERGIC2, SACS, ZNF605, EIF2S2, FOXN3, CACNB4, ZNF84, ZNF813, USF3, ALG13, SHLD3, PPIL3, MTIF3, CC2D2B, USP16, P2RX7, SLC39A14, RPS21, NFRKB, TMEM131, SNX4, ACOT13, RIOX1, ACAT1, MRPL11, CNOT2, ESAM, SCYL1, TM9SF3, ANKHD1, PIN4, MT-ATP6, H4C4, NPIPB11, TAP2, SP100, CMPK1, GNAQ, AKR1C3, SLC25A6, ATXN10, SUCLA2, ZNF180, AIP, RPS16, IFT20, GIT2, RPL28, RERE, LIMS1, ZNF470, CMTR2, CCR3, ROMO1, OLR1, RAN, LAMTOR3, MAP1A, CRTAP, YTHDC2, RCOR1, RHOF, SELENOF, PRDX1, BZW2, PTTG2, XRRA1, ZNF468, MRPL33, YTHDF2, ZNF708, FLI1, ZNF594, PHF5A, SRGN, ORMDL2, RBX1, LCP2, MRPL41, CD3E, HOOK3, H4C13, MTLN, AVPR1A, MTREX, PET100, DHX8, SLC39A10, DCTN6, ZBTB1, INTS5, OSTM1, SMARCC2, UBE2L6, MTMR4, MAX, PRAG1, H1-2, ARHGEF6, PMAIP1, ACAP2, TP53INP2, ZNF567, GNB1, ARID1B, DYM, S1PR1, RGS12, ATP6V1A, IREB2, MRPS10, SUMF1, GTF3C6, PATL1, SYNE2, RAD51B, SENP2, NECAP1, ZNF616, SMC6, ZBTB35, TBC1D5, THRAP3, PHRF1, SEC16A, MORC3, TMEM11, ZNF829, DNM3, BMP6, JAK1, MSRA, UBE2E1, CLEC4A, PEG10, MT-ND4, ZNF761, HSPA1A, SYNJ1, R3HCC1, RPS18, NASP, GRPEL2, PDLIM5, ATP6V1E1, MRPL32, ANXA2R, MGAT2, UBR2, HERC4, LGALS1, TRIM4, CEP350, CAPZA1, GCNT1, PRRC1, NAA20, KRCC1, MAST2, ZCCHC3, DDX3Y, LDLRAD3, ZNF766, MT-ND6, FCF1, INSIG2, LSM1, KGD4, WBP4, CALD1, FNTA, CD3D, MMP8, RAB6B, SPARC, METAP2, HSPA13, SIT1, ZSCAN32, NDUFAB1, LIG4, DOCK2, CKS1B, HPRT1, FAM32A, SSR2, CHCHD4, UGCG, SMIM10L1, THG1L, COX20, RPL9, ELF4, FADS2, DOCK8, NDUFB4, GSE1, PRDX5, ZNF780B, TXN, ATP5MJ, SPTSSA, KDM6A, NACA, RAB27B, CYCS, FUNDC1, SUZ12, ZBTB14, VIL1, FOXJ3, ZBTB6, GIMAP2, S100A6, TFCP2, EIF3D, WASF3, PEX2, GTF2F2, LEPROTL1, IFT54, SLC12A4, LRRN3, SNRPF, LSM7, BIRC6, B3GALT4, ERGIC3, SSNA1, SEM1, FUNDC2, TRAPPC9, TIMM9, SMIM15, UQCR11, ACTR1B, TMEM50B, TMEM243, CPPED1, MYOF, NOA1, TIMM8B, ZNF121, EPS8, HERC1, SDC2, PPIA, ACTMAP, PWP1, MRPL17, SRC, ABHD13, SCOC, SEPHS1, DNAJA2, GUCY1B1, TOMM70, ARL17A, RECQL, ARPC5L, GSTO1, H4C2, GTPBP2, CETN3, SNRNP40, VPS41, EBAG9, TAX1BP1, ZNF420, MEMO1, ANKRD49, WDR53, SON, SPOPL, TMEM144, EVI5, ZNF146, SMYD3, ZNF644, NDUFA5, PPWD1, SEC11A, HDAC8, SMIM30, MBIP, SRRM1, VPS13C, TMEM33, PUM3, ZFP30, LDHB, TENT5A, MOCS2, RPS27L, UQCC3, RPS9, CREBBP, ATXN7L3B, RAB37, STX12, TMED2, H2AC25, CTNND1, HSP90AB1, VEZF1, IPO8, MED14, COX5B, LARP7, EXOSC2, SH3RF1, EIF3L, PHACTR2, CSNK1G3, HSF2, PIK3CB, ZNF430, NAA35, S100A8, ZNF222, RAD51C, NDUFAF2, EEF2, CCNY, ZNF816, CIAO2A, MT-ATP8, OCIAD1, PUF60, TMA7, MT-ND4L, ZNF799, NCOA1, SECISBP2L, BAZ2B, CHCHD1, SLC6A12, MBP, RNMT, TEX264, RTL5, UBE2N, ZC3H18, UBE2Q2, RPL32, UBR5, HDDC2, C1orf198, PRIM1, ATP5F1E, POLE4, HNRNPA1L3, ZNF322, RP9, DZIP3, LANCL3, TRIR, CCDC88B, COPS4, UQCRQ, PHF8, WWOX, EHBP1L1, ARPC3, SETD5, KBTBD8, BICRAL, NOSIP, PGRMC1, THAP11, PSMD4, ERH, TSC22D1, SELENOS, LGALS12, CYB561D2, LYSMD3, MITF, LRRFIP2, DCAF7, HNRNPK, MT-ND1, RUBCN, ILF2, PARK7, EIF2B3, IER3IP1, MZT2A, COL5A1, HSPBAP1, HNRNPH2, SUMO1, ZNF382, TNFRSF8, ZNF830, ZNF277, NDUFA1, STK24, PSMD10, FAM169A, EEF1E1, MRPS21, GP1BA, PRPF38A, ATP5ME, SF3B5, AP1AR, MAP2K6, ZBTB5, ZHX1, DVL3, PMF1, PROSER1, TPRN, ATP23, TMX1, COL13A1, NEIL3, TRPS1, ZNF221, DNAJC13, UBN2, TMED10, PSMA3, CCDC25, PPFIA1, STAT5A, SNAPIN, SCRN1, RTCB, L3MBTL4, MAGOHB, CMTM5, FMNL2, SMYD4, MINAR1, CORO1C, ZNF671, PRICKLE3, DZANK1, PFDN2, MFNG, MMADHC, RPLP0, RSRC2, SSH2, ABCA10, IRAK1BP1, BACH1, TM2D2, EPM2AIP1, TRAT1, UBXN10, EMG1, ARL15, SSR4, BICRA, SH3TC2, WASHC5, ZNF254, ZNF790, TMEM9B, MAL, PAF1, MAD2L1BP, SPCS1, DMXL1, SHLD2, MYO5A, VTI1A, BUD31, CEBPG, CREBL2, PHC3, SF1, TAF9, PLEKHA3, ZNF248, DEK, FCGR2C, SVIP, NLN, ZNF583, MED13L, CCDC106, RPS15A, MED21, SLC44A5, MKRN3, NUDT16L1, STK16, RPS15, TARS3, PAXX, WDPCP, UQCRFS1, ARNT, PTBP3, NXPE3, DNAJC8, ATF4, GIMAP7, NAP1L4, EPG5, COXFA4, SRSF3, MGST3, TOMM20, ATG2B, NSL1, ATAD2B, SNN, LATS1, GIGYF2, IFT57, ZNF184, DTX3L, ZBED11, SH2D1A, ATG13, SLC35B3, IGBP1, FAM216A, MT-CO2, LBH, PSD3, SCP2, RPS4X, PPM1M, FGFR1OP2, OLA1, RABGAP1L, FUS, PRDM10, HNRNPA0, SLC29A1, LYN, XPR1, HSPA14, PDE5A, SNRPD2, KIF13B, NFU1, PALS2, WDR74, FRY, RBMX2, CCDC9B, STMN1, SSBP2, PAK1IP1, BCL2A1, MKKS, MRPL47, ZNHIT1, APEX1, SRSF2, DDX50, EXOSC7, ATXN2, TOX4, RPL13A, SRFBP1, SFR1, ZNF546, USP42, GCHFR, RWDD1, MRPS27, PDCL3, POLE3, IDI1, MCTP2, KLHL9, KDM3B, TBC1D1, ZNF226, ASTE1, DNTTIP2, TSPAN31, GABPB1, MTMR12, DDX1, RABL2A, POLR3GL, CHCHD7, LRP12, KCNMB1, HSBP1, SUPT6H, GSKIP, RPL3, THNSL1, CHCHD5, SRI, TRIM66, SELENOK, CD2, FIG4, UFL1, RPL12, HSP90AA1, SLX4, PHB1, CBX3, HSPD1, CARS1, MORF4L2, UBA2, H4C5, RPL30, HAX1, XRCC2, FMNL1, PCSK6, ZNF124, SMG1, PTPN6, RPUSD4, METTL25, DNAJC9, MT-ND5, ASNSD1, NKTR, ZNF239, PRNP, TMEM126B, FBXO4, COPS3, OTUD5, PLAGL2, GNL3, GAB1, VBP1, TIMM23, FYB1, NOP16, PIGK, WIPF2, LNPEP, ATP5MF, CFL2, GON7, SPOCD1, TXNDC9, NUP153, SLC25A24, ZNF510, MIS18A, VDAC3, WIPF1, COMMD3, POLR2D, ING4, NCOA6, DDX46, DPH5, TMEM42, FHL3, PAIP2, RRAGA, PHF21A, EPB41L5, RPL7A, BFAR, CCT8, PXYLP1, KLRB1, TMEM222, TUBG2, IKBKB, SEZ6L, CACYBP, ZNF407, NIPSNAP3A, AP3S1, ZNF559, JARID2, LPAR6, SLC35B2, GRAMD1B, UXT, ZCCHC10, ZNF622, HOOK1, SSR1, TET2, UMAD1, RSL24D1, MMP28, AGO4, SMARCA5, DAD1, ARGLU1, MAD2L2, BCL2L2, CTBP2, SEC11C, RNF7, RBM19, DUT, SELENOM, ARHGAP17, ERMN, SMG7, AP3B1, SPIDR, PNMA1, TMEM65, MON2, WDR33, TAF4, SIRT2, MDH1, RC3H2, DGKQ, H2AC15, R3HDM2, SAXO4, ZNF140, GTF2A1, NUP43, PHKB, SERINC1, RNF111, THOC7, LILRA1, ATP5IF1, RPL23A, BCAS3, OAT, LRATD2, PRSS53, BRWD3, NFAT5, ATP5PB, RPL27, CCT2, UEVLD, CCDC167, SDC3, ZNF260, XIAP, CLIP2, SIK3, LAPTM4A, ARHGAP6, EMSY, MARS2, CDKN1A, UBE2V2, ZFP82, EIF1AY, BRIX1, NFIA, TIAM2, ATP5F1A, VAMP2, ATP5PF, ARV1, RICTOR, NDUFB1, GATAD2B, MIS12, BRAF, NIPA1, UBA7, POU2F2, TMEM106C, SYDE2, GPR65, ZNF501, IQGAP2, TRIM52, ADGRB2, MRPL57, STK4, RTRAF, SNW1, XRN1, SLC38A1, MAP3K1, ADRM1, IGF2BP3, RAB1B, ATF7, EID1, ZNF22, DPM1, ZNF391, MRPL58, NUDT15, AEN, CEP63, ARHGAP18, ZFP91, RPS10, RHEB, ARG1, TIGD7, MCM9, POP5, ZNF287, RPS6KA3, CASP3, RPL39, H2AC8, CRADD, TPM4, MPIG6B, MTRF1L, TTC17, DYNLT3, TRIM35, EEF1D, MKLN1, HNMT, NSA2, FMR1, CXCR4, TUG1, VPS8, FAT4, NCBP3, BMP2K, SEPTIN4, H4C3, TIGD1, CCT4, MBTD1, ALKBH3, EME2, ZNF354B, PELI2, SLC25A23, ETAA1, DECR1, C3, MRPL1, IL15, INO80D, ZNF208, PIK3CG, MAIP1, GOLIM4, BEX2, SARAF, ZNF557, MUC16, MRTO4, EGF, IL23A, PMPCB, NUDT21, RIC1, CCDC170, LCK, ILK, HSPA8, AP1G1, SRSF4, TAF7, PDLIM1, PNPLA8, ELOC, MFAP3L, COX6A1, TFPI, ANAPC15, NKAPD1, AKAP19, TRMT5, PPIL1, MRPL22, KCNAB3, SELENOT, NUP88, SNX6, DGCR6L

Column: 41564_2024_1838_MOESM2_ESM.xlsx-3-Supplementary_Table_3_Differentially_expressed_genes_in_the_blood_of_Recovered_donors_compared_to_that_of_Healthy_controls_at_44wpi; 41564_2024_1838_MOESM2_ESM.xlsx-3-Unnamed_7
Genes (583): MYL12B, ASCC1, ARNT, STMN1, RPS24, NDUFB7, SRSF3, RPS9, B2M, RPLP1, RPL37, RPL5, GPR21, OSTC, HOOK1, SYNE1, EEF1D, RPS15A, METAP2, UBL5, NKAPD1, ZNF780B, RBM12B, NOSIP, RPL27A, RPL26, ABRACL, SLC25A5, PPIG, RPS3, ZNF888, ZNF180, GPR52, ATXN1, UQCRB, GRK3, ATL3, FASTKD4, CDK17, RPL30, RPL22, PLRG1, ARHGAP21, AOAH, ZNF571, PRDX1, USP24, ATP8B4, RPL23, RPLP0, LANCL3, HSPD1, TPT1, GNL3, SRP14, USP34, SLC35B3, GCNT1, ZMAT2, ABTB2, RPS19BP1, SNRPD2, USP28, RPL32, TRIM33, ZNF350, UBR7, ARHGEF28, NF1, SYS1, COX7A2, EID1, RPL11, PYURF, H2AC8, MRPS33, RPS19, RPS5, SH2D3A, TMEM144, IKZF2, MZT2B, SERP1, CETN3, MRPL58, H4C5, GNL2, HOXB3, CD3D, RPL3, FBXL4, CWC22, MCM9, SNRPE, DAP3, VRK1, BLOC1S2, CCT2, PNRC2, VAMP8, RPL23A, NPM1, AQP3, CX3CR1, TTC17, CENPE, TRAPPC4, RPL39, TRMT1, ZNF441, NDUFB3, ZNF189, RPL41, POMP, H3C8, THAP1, CDC73, COX7C, TMA7, LSM5, SLC35F5, SSR2, UPRT, RPL24, SACS, GRHL1, RNF125, ACTR10, TCEAL8, RPL22L1, MRFAP1L1, RPL21, MAP3K8, PAICS, RSL1D1, DNAJC15, C11orf71, MRPL50, NOS3, ANXA2R, H4C8, RPS7, MAD2L2, BIRC6, ABCA10, MYC, XRN1, GTF2B, LNPEP, GTF2H5, ESCO1, TBC1D5, ZNF816, FABP5, ZNF830, PSMA3, DNAJA1, PDCL3, PPP1R35, CXCR4, GIMAP7, DPY19L1, POU2F1, ATP5PF, RPS3A, COX5B, PSMB7, RPS16, H1-3, CCDC25, UTRN, DYNLT3, ATP5ME, DPM1, RPL13, RPL29, MYL6, ZNF92, ALKBH7, DAD1, RPS6, METTL25, ARPP19, TMCO1, BRWD3, BRAF, PDS5B, ZCCHC10, TELO2, TOMM7, CNOT4, RPL37A, RPL7, IFT54, LGALS12, RPS13, ATXN2, SSR1, CC2D2B, BCL2L2, OBI1, ATP6V1G1, CHD9, PPIA, ZNF443, RIC1, TRAPPC2L, ZMAT3, CDC26, ATP5F1E, DCAF7, HIRA, CACYBP, CEBPZ, MAPK1IP1L, RPS21, CD27, ZNF268, ILF2, ZNF480, RPS23, DIAPH2, AFF4, SRD5A1, GDAP2, RPS4X, ZC3H15, COX6C, KRCC1, NARS1, ADH5, LSM7, KLHL5, MRPL20, MIS12, ATP5PO, RPL26L1, BPNT2, ARPC3, ATP5MJ, IFT20, RPA3, SSB, RPL36AL, H4C3, ZNF836, NCAPG, H3C13, MICU2, DPH5, PFDN5, COPS4, CDK13, RPL4, S100A8, MMADHC, H4C13, KIR2DL3, ZNF711, SFT2D2, CISH, H2AC11, SF3B6, CD52, NPM3, CCL3L3, RPS12, TMOD3, PSMB1, MRPL41, NFAT5, GSKIP, MYO7A, UQCRQ, SLC6A16, FXR1, SUB1, ZNF675, PSMB5, MTA1, DUT, C19orf53, CLASP1, ETAA1, CYB561D2, SF3B5, ARID2, SNRPG, ANP32E, HIGD1A, USP1, H4C16, CD244, TRIP11, PPP1R8, SS18L2, ATF7IP, RPS6KA2, RPS20, RPL9, NDUFB1, MBNL1, NSA2, ZNF583, KLRC4, RPS18, MED14, SRGN, ZFAND2B, ATP5PB, TMEM131, CSTA, RPL10A, H4C2, EVI2A, RANBP6, CHN2, POLR3GL, LPP, CTSO, FNTA, TAS2R30, FRYL, MRPL24, FAU, TMSB4X, ITPR2, NUB1, RPS27, PRMT1, ZNF845, NDUFS3, PLCB3, RPL34, PFDN2, UBIAD1, AK6, EIF3E, ZNF227, RETREG1, TIMM17A, ECPAS, CASP8AP2, INO80D, CBX3, POLR2K, FAAP100, DRG1, ARB2A, FTO, CENPU, TMSB10, STAU2, LDHB, TMX1, NUDT16L1, RO60, ATP5F1C, CCNA2, NEFL, SAMD9, FOXRED2, VBP1, METTL18, TRPS1, CSNK2A1, ZNF407, UQCRC2, LIME1, SLC4A8, RPL19, R3HCC1, RPL14, FOXN3, PHKB, MINAR1, ZNF594, PPCS, LIG4, CSNK2A3, RPS27A, RPL10, TIMM8B, RACK1, RPL35, LYRM2, FGFR1OP2, RARS1, RPL6, NDUFAF4, STRN, EEF1A1, IL15, LSM3, ZNF850, ZNF568, CAPZA1, ZNF765, MKRN3, IQGAP2, FAM199X, BRD10, IGBP1, FOXJ3, PSMA4, TMEM59, PARK7, RCC1, BCAS2, SUMF1, HDAC8, SARAF, PTBP3, FBL, RPL31, ARSB, COMMD8, RCOR3, TENT2, RPL13A, AIMP1, XIAP, TAF9, TTI1, RC3H2, RPS29, HINT1, KIF20B, EIF2A, MEF2A, PSMC2, RPL27, LTB, ATAD3B, SELENOF, SEC11A, RASGRP2, COX4I1, SLC4A7, SLU7, RPL35A, EIF4A2, HMGB2, KLHL15, SDF2L1, ZNF17, PPIF, ZSCAN32, ANKRD12, DCTN6, NIFK, RANGAP1, RPS14, TAF7, ANKRD49, DMXL1, VPS13C, DNTTIP2, WDR89, ZNF146, LARP4B, NDUFA6, HMGB1, MRPL1, RPS8, INPP1, CUTC, XRCC2, SLC2A14, ZNF420, C12orf57, MRPL51, CALM2, RPL12, CWC15, OXSM, OGFOD2, GOLIM4, RSL24D1, COMMD6, RPS25, NOP53, FRG1, GTF2A1, ZNF79, JRKL, NFIA, P2RY14, GAL3ST4, TFCP2, BRD7, PRSS33, ATR, MED12L, BEX4, UQCRH, MRPL15, ZNF525, SLC27A3, CHMP5, RPL7A, ING4, RPL18A, ARSD, EEF1B2, ZNF776, ZBTB1, LSM1, HELZ, H4C6, MDH1, PCMT1, UFC1, TMEM259, LSR, SVIP, ZC3H13, GTF3C5, ARIH1, H2BC10, ZNF615, ATP6V1D, ERH, ZBED5, MORF4L2, MFNG, RBBP8, XPR1, COX7B, HAT1, MRPL33, HSP90AA1, LMF2, TSGA10, NDUFA1, FRRS1, HNRNPD, LTA, MRPL3, LARP7, UBN2, NDUFS5, TRMT10C, MBD5, CNOT2, ZEB2, ZNF721, TBX19, ANXA1, SMIM30, CTNND1, TAX1BP1, PSMA7, DGCR6L, AIF1, DNAJC8, SOD1, KIR3DL2, PIKFYVE, ATP5MC3, REL, SAR1A, PIK3AP1, RPL18, ANAPC16, PAK1IP1, ZNF432, POU5F2, ELMO2, DBI, RBAK, H2AZ1, BUB1, HOOK3, ZNF141, GNE, SETD5, EIF3D, THOC7, ATAD2B, MRPS21, RPSA, EIF2S2
